Paper: PMC7247275
Gene lists read by software from the paper's tables and supplementary files (Rummagene). Names were converted to human gene symbols, whatever the organism studied; row order is not kept.

Column: 13567_2020_Article_796.nxml--Names
Caption: (95 °C, 5 s; 60 °C, 30 s). The primers are shown in Table **1**  Genes and primers used in this studyGAPDHbcl-2baxcaspase-3NLRP3caspase-1IL-1βIL-18IL-6IL-8TNF-αIL-10
Genes (7): CASP1, CASP3, GAPDH, IL10, IL18, IL6, NLRP3
